Paper: PMC12045980 (part 2 of 3)
Source: Rummagene, which extracts columns of genes from supplementary tables. Genes are given as human symbols even where the study used another organism, and not in the table's order.

Column: 41467_2025_58128_MOESM4_ESM.xlsx-Supplementary_Data_2-Unnamed_91
Genes (1680): A2M AADAT ABCA7 ABCB4 ABCC2 ABLIM1 ABR ABTB2 ABTB3 ACAD9 ACHE ACKR3 ACOT2 ACOT7 ACOX3 ACSM5 ACTA1 ACTN4 ACTR3 ACVR1B ACVRL1 ACY3 ADAM12 ADAM8 ADAMTS10 ADAMTS14 ADAMTS2 ADAMTSL1 ADAMTSL2 ADCY9 ADCYAP1R1 ADD3 ADGRA1 ADGRB1 ADGRD1 ADGRG1 ADPRHL1 ADRA1A AFDN AFF1 AFF3 AGAP1 AGBL2 AGBL5 AGFG1 AGO2 AGPAT1 AGPAT4 AGRN AHCY AHNAK2 AIP AIPL1 AKT2 ALCAM ALDH18A1 ALDH7A1 ALK ALKBH2 ALOXE3 ALX1 AMBP AMPH ANGPTL6 ANKRD28 ANKRD50 ANKRD55 ANXA11 ANXA4 ANXA9 AOPEP AP2A2 AP2B1 AP3B1 APBA2 APC APLNR APOB APOF APOL3 ARCN1 ARF4 ARFGEF1 ARFGEF2 ARG2 ARHGAP15 ARHGAP20 ARHGAP22 ARHGDIA ARHGEF11 ARL15 ARMC2 ARMH1 ARRB2 ASAP2 ASIC2 ASL ASTN1 ASXL1 ATAD3A ATF3 ATF4 ATG10 ATG16L2 ATG2B ATM ATP2B2 ATP2B4 ATP5MC2 ATP6V0A1 ATP6V1C1 ATP8B1 ATP8B3 ATP9B ATXN1 AUH AURKC AXIN1 B3GALNT2 B3GLCT B4GALT5 BAG3 BAIAP2L1 BAIAP3 BANP BBS10 BBX BCL11A BCL11B BCL2L10 BCL9 BCLAF1 BIRC6 BLOC1S2 BLOC1S4 BLTP3A BLVRA BMS1 BOLA1 BPIFB2 BPIFB3 BRD4 BRI3 BRINP2 BRSK1 BTNL2 BTNL9 C10orf120 C12orf76 C14orf132 C16orf78 C1QTNF1 C1S C1orf146 C1orf159 C1orf87 C3orf52 C5orf58 C6orf89 C8A C8B CA3 CACHD1 CACNA1A CACNA1C CACNA1E CACNA1I CACNA2D2 CACNA2D4 CACNB2 CACNG4 CACNG6 CACYBP CADM2 CADPS CALCB CAMK1D CAMK1G CAMKK2 CAMSAP1 CAMTA1 CANT1 CANX CAPN12 CAPN13 CAPN2 CARD14 CASP8 CASZ1 CATSPERE CAVIN1 CCDC116 CCDC158 CCDC177 CCDC190 CCDC200 CCDC27 CCDC3 CCDC40 CCDC57 CCL1 CCL11 CCL13 CCL16 CCL18 CCL2 CCL23 CCL7 CCL8 CCN4 CCND2 CCNP CCNY CCSAP CD164 CD226 CD276 CD300C CD52 CD79B CDC42BPA CDC42BPG CDCA4 CDH12 CDH17 CDH18 CDH3 CDK15 CDK18 CDK6 CDKN2C CDX1 CELF4 CELSR2 CEP104 CEP112 CFAP161 CFAP65 CFAP74 CFAP77 CFAP99 CFD CFTR CHADL CHCHD6 CHD3 CHRFAM7A CHRNA1 CHRNA7 CHST1 CHST15 CHSY1 CILP2 CIMIP1 CKAP5 CLASP1 CLCN7 CLDN4 CLEC2B CLIC1 CLIC3 CLPB CLPTM1L CLRN3 CLSTN1 CMKLR1 CMYA5 CNTN2 COIL COL11A2 COL12A1 COL13A1 COL1A2 COL21A1 COL22A1 COL27A1 COL5A1 COL6A1 COL6A3 COMP COPS8 COX18 COX5B COX7C CPD CPNE5 CPT1C CR2 CRACDL CRACR2A CRCT1 CREB5 CREBBP CREG1 CRIP2 CRK CRLF3 CRLS1 CROCC CRTAC1 CRTC1 CRYBA2 CSF3R CSMD1 CSMD2 CSNK2A1 CST1 CTBP1 CTDSP2 CTNND2 CTNS CTTN CTTNBP2NL CUX1 CUX2 CUZD1 CXADR CXCL12 CXCR4 CYB561 CYB561D1 CYP26B1 CYP7B1 CYS1 CYTH4 DAB1 DACH1 DACT2 DAG1 DAXX DCAF4L2 DCD DCDC1 DCLK1 DCLK3 DCLRE1A DCTN1 DCTN4 DCUN1D1 DCUN1D2 DDAH2 DDR1 DDX55 DEAF1 DEF6 DEGS1 DEK DENND11 DENND3 DESI1 DGCR8 DGKQ DGKZ DIDO1 DIP2C DKK3 DLC1 DLD DLGAP2 DLGAP4 DLST DLX5 DMAP1 DMBT1 DMRTB1 DMTF1 DNAAF5 DNAH17 DNAI2 DNAJB6 DNAJC21 DNAJC9 DNASE1L2 DNER DNPH1 DOC2A DOCK2 DOCK4 DOCK9 DPP6 DRC11 DSCAML1 DSTN DTNB DUSP14 DUSP29 DUSP7 DVL1 DYRK4 DYSF DZIP1L EBF2 EBF3 ECHDC1 EDC3 EEF1B2 EEIG1 EFCAB8 EFS EGFLAM EGLN1 EHD4 EIF2S3B EIF3H ELANE ELAVL2 ELOVL3 ELOVL4 ELP6 EMB ENOX1 EPB41L1 EPB41L4A EPCAM EPHA6 EPHA8 EPHB1 EPHX1 EPN2 EPS15L1 EPS8L1 ERBB3 ERC2 ERCC1 ERG ERI3 ERICH1 ESRP2 ESRRA ESRRB ESYT2 ESYT3 ETS1 ETV3 ETV6 EXOC3 EXTL3 EYA4 F2 F3 FAAP20 FADS3 FAH FAM107B FAM114A1 FAM167B FAM171A2 FAM174B FAM216B FBLN7 FBN1 FBRSL1 FBXL16 FBXL19 FBXO47 FGF23 FGF4 FGF6 FGFBP1 FGFR2 FGFR4 FGFRL1 FHL2 FHOD1 FIBIN FIG4 FIGNL1 FKBP10 FLNB FLRT2 FMN1 FMN2 FMOD FNBP1L FNBP4 FNDC5 FNDC7 FOSL1 FOXF2 FOXG1 FOXI1 FOXI2 FOXJ3 FOXK1 FOXN3 FOXO3 FOXP1 FRMD4A FRMD4B FRMD8 FSHB FUBP1 FURIN FUZ FYB2 FZD5 FZR1 G3BP1 GABBR2 GABRB3 GABRD GALM GALNT14 GALNT2 GALNT5 GALNT9 GANAB GAS1 GAS7 GCFC2 GCNT2 GCSAML GDF10 GDI2 GDPD5 GFI1 GFI1B GFRA2 GFRA3 GGA2 GHRHR GJC2 GLI2 GLI4 GLP1R GLP2R GLRA1 GMCL1 GMEB1 GMIP GML GNA11 GNA12 GNA14 GNAI3 GNAS GNG2 GNG4 GNL1 GPC2 GPC6 GPD1 GPR107 GPR151 GPR157 GPR26 GPR39 GPR78 GPRC5C GPX1 GPX5 GPX6 GRAMD1B GRAMD2A GREB1 GRHL2 GRID1 GRID2 GRIK3 GRIN1 GRIN2A GRIN2D GRIP1 GRK5 GRM4 GSC GSE1 GSG1L GTF2H1 GTF3A GTF3C1 GTF3C3 GTF3C6 GUCY1A1 GZMM H3-3A H3-5 HAAO HAS1 HAX1 HCLS1 HCN4 HDAC11 HDAC4 HEBP2 HECTD1 HENMT1 HERPUD1 HERPUD2 HES1 HEXB HGS HHEX HIC2 HIPK4 HIVEP3 HK1 HK3 HMCES HMGN1 HNF1B HNRNPH1 HNRNPR HNRNPUL1 HOXB1 HOXB6 HOXD10 HOXD3 HPF1 HPN HS3ST3A1 HSD17B14 HSP90AA1 HSPA4 HTATIP2 HTR3B ICMT IDE IFI27 IFNGR2 IGF1R IGF2BP3 IGFL4 IGSF21 IHO1 IKZF1 IL1A IL20RB IL22RA1 IL23A IL27 IMPACT IMPDH1 INPP5A INPP5F INSC INSR IQCE IQGAP2 IQGAP3 IQSEC1 IQSEC3 IRAG1 IRAK2 IRF5 IRF6 IRF8 IRX4 ISM2 ISOC2 ITGAD ITGAE ITGAL ITGAX ITGB1BP1 ITM2C ITPR2 IVL IWS1 JADE1 JAKMIP3 JARID2 JMY KALRN KATNB1 KATNBL1 KATNIP KAZN KCNA2 KCNA3 KCNA7 KCNAB1 KCNAB2 KCNC1 KCND3 KCNE4 KCNG1 KCNJ11 KCNJ12 KCNJ14 KCNJ2 KCNK1 KCNMA1 KCNN3 KCNQ1 KCNS3 KCTD1 KCTD15 KDM2B KDM4B KDM7A KIAA1217 KIF19 KIF1B KIF25 KIF26B KIF2A KIF6 KIRREL1 KIRREL3 KLF13 KLF17 KLHDC1 KLHDC2 KLHDC4 KLHDC7A KLHDC8A KLHDC9 KLHL21 KLHL27 KLHL31 KLHL36 KLHL5 KMT5B KNDC1 KPLCE KPRP KREMEN1 KRT1 KRT2 KRT3 KRT4 KRT5 KRT6A KRT6B KRT6C KRT7 KRT71 KRT72 KRT73 KRT74 KRT75 KRT76 KRT77 KRT78 KRT79 KRT83 KRT85 KRT86 KRT9 KRTAP1-5 KRTAP9-2 KRTAP9-4 KSR1 KSR2 KXD1 L3MBTL4 LAG3 LAMA5 LAMP3 LARP1B LARS2 LCE1A LCE1B LCE1C LCE1D LCE1E LCE1F LCE2B LCE2D LCE3A LCE4A LCE5A LCE6A LCP2 LDHD LDLRAD4 LDLRAP1 LELP1 LEMD2 LEPR LGALS1 LGI4 LHPP LHX2 LIFR LIMCH1 LIPA LMAN2 LMTK3 LMX1B LPAR2 LPCAT1 LPCAT2 LPIN2 LPP LRAT LRCOL1 LRFN2 LRMDA LRP3 LRP5 LRRC38 LRRC47 LRRC49 LRRC55 LRRC74A LRRFIP1 LRRFIP2 LRRN2 LRRN4CL LSAMP LSP1 LSR LTB LTBP3 LTBP4 LY6H LY6L LYNX1 LYPD1 LZTS3 MACF1 MACROD1 MAD1L1 MAD2L2 MAEA MAF MAFF MAN1A1 MAN1A2 MANBAL MAP2K5 MAP3K10 MAP3K14 MAP3K5 MAP4 MAP4K2 MAPK8IP3 MAPKBP1 MAPRE1 MARK1 MARK2 MARK4 MASP1 MAT2A MATK MATR3 MB MBP MCF2L MCM6 MCMDC2 MEAK7 MED15 MED24 MEGF11 MEGF6 MEIOSIN MEP1A MESP2 METRN METTL9 MFAP4 MFNG MFSD1 MGMT MICALL2 MIOX MIS18BP1 MISP MLIP MME MMEL1 MMP14 MNX1 MOB1A MPL MRAP MRFAP1L1 MRM3 MROH5 MRPL23 MS4A1 MSI2 MSL2 MSRB1 MT1G MTA1 MTMR12 MTMR9 MUC17 MUC21 MUC4 MUC6 MVB12B MX2 MXD4 MYADML2 MYBBP1A MYH6 MYO18B MYOCD MYORG MYT1 NAF1 NAT14 NAXD NCAM2 NCKAP5 NCKAP5L NCOA1 NCOR2 NCR2 NDST1 NDUFS6 NECAP1 NECTIN1 NEK10 NEU4 NEURL1B NEURL3 NFASC NFE2L3 NID2 NIN NKAIN1 NKAPL NKX2-5 NLGN2 NLRP1 NOB1 NOCT NOL11 NOL9 NOS1 NOTCH4 NOX5 NPDC1 NPPB NPTN NR1H2 NR2F2 NR3C1 NRDC NRXN2 NSD1 NSD2 NSMAF NSUN4 NTF3 NTN4 NUCLEOLIN NWD1 NYAP1 NYNRIN OAF OAT ODF2L OGA OGDHL OLAH OPRD1 OSBPL8 OSCP1 OSR1 OTOG OTUD7A OTX1 OVOL1 OXNAD1 OXT P2RY1 P4HA1 PABPC1L PACRG PACS2 PADI1 PADI3 PADI4 PADI6 PAFAH1B1 PAFAH2 PALM PALM3 PANK4 PANX2 PAPSS2 PARD3B PARP10 PARP11 PARP12 PARP8 PARVB PAX1 PAX3 PAX7 PC PCBP4 PCIF1 PCNX2 PCNX4 PDE10A PDE12 PDE1B PDE3A PDE4C PDE6B PDE9A PDILT PDPN PDZD8 PEAR1 PEBP4 PFKFB3 PGBD5 PGLYRP2 PGLYRP4 PHACTR1 PHLPP1 PHYHIP PI4KB PIAS2 PIK3R5 PIK3R6 PIP5KL1 PIRT PITPNC1 PITPNM2 PITX1 PIWIL1 PKNOX2 PLA2G2A PLA2G4F PLA2G5 PLA2G6 PLAT PLCB2 PLCE1 PLCH2 PLCXD3 PLD1 PLD3 PLEKHA8 PLEKHF1 PLEKHF2 PLEKHG6 PLEKHM3 PLLP PLOD1 PLPP3 PLPP7 PLXDC2 PLXNA1 PLXNA2 PLXND1 PMAIP1 PMEL PMEPA1 PNPLA2 PNPLA3 PNRC1 PODXL POLR3H POM121L2 POMC PON3 POP4 POP7 POU6F2 PPFIA3 PPFIA4 PPM1G PPM1M PPP1R10 PPP1R12B PPP1R13L PPP1R2 PPP4R4 PPTC7 PRAMEF5 PRDM11 PRDM15 PRDM16 PRDM2 PRDM4 PRELID3B PRELP PRIMA1 PRKAA2 PRKAB1 PRKACA PRKCB PRKCE PRKCG PRKCH PRKCZ PRKD3 PRKDC PRKG1 PRKN PRMT8 PRND PROX1 PROX2 PRR16 PRR5 PRRC2A PRRC2B PRRT4 PRSS1 PRSS16 PRSS50 PRTN3 PRX PSD2 PSMA8 PSMB2 PSMC1 PSMD1 PSMD12 PSMD6 PSME4 PSPN PTBP3 PTCD2 PTCHD4 PTDSS2 PTGER2 PTGES2 PTGIS PTH PTK2B PTP4A2 PTP4A3 PTPRE PTPRN2 PTPRS PTPRU PUF60 PUM2 PXN PXYLP1 PYCR1 PYHIN1 PZP QTMAN R3HCC1L R3HDM4 RAB11FIP1 RAB12 RAB17 RAB23 RAB35 RAB40B RAB40C RAB7A RABEP1 RAD54L2 RADIL RAF1 RAI1 RALB RALGAPA2 RAMP3 RANBP1 RARG RASA3 RASD2 RASGRF1 RASGRP2 RASSF5 RASSF9 RAVER2 RB1CC1 RBFOX3 RBM19 RBM24 RBM39 RBMS2 RBP3 RBPJ RCL1 RCN3 RCOR3 RCSD1 RCVRN RDH13 REC8 RELB RERE RFTN1 RFX2 RFX3 RGL1 RGMA RHBDL3 RHEB RHOD RILPL1 RIN2 RIPK4 RMDN3 RNASE9 RNASEH2C RNF130 RNF150 RNF182 RNF220 RNF26 RNLS ROCK2 ROR1 ROR2 RORA RPH3AL RPL36 RPL37 RPLP1 RPLP2 RPS24 RPS5 RPS6KA1 RPS6KA2 RPTOR RREB1 RSPH6A RTL6 RTN3 RUBCNL RUFY4 RXRB RYBP RYR1 S100A12 S100A4 SACK1E SACK1H SAG SALL2 SAMD14 SAMD4A SAMM50 SART1 SBK2 SCARB1 SCN10A SCN8A SCNN1D SCRT1 SCUBE2 SDHAF1 SDK2 SEC14L1 SEC24C SELENOI SELENOW SEMA4F SENP2 SEPHS1 SERPINA1 SERPINA10 SERPINA12 SERPINA2 SERPINA5 SERPINA6 SERPINA9 SERPINE2 SERTAD2 SESN2 SET SFMBT2 SFSWAP SFTPA1 SFXN2 SGMS1 SGMS2 SGPP2 SH2B2 SH2B3 SH3BP4 SH3D19 SH3PXD2A SH3PXD2B SH3RF3 SH3TC1 SHANK1 SHANK2 SHANK3 SHC1 SHCBP1 SHFL SHISA8 SIGIRR SIGLEC11 SIL1 SIRAL2 SIVA1 SKAP1 SKAP2 SKI SLAMF9 SLC12A4 SLC12A7 SLC12A8 SLC18A1 SLC19A1 SLC1A3 SLC1A5 SLC1A7 SLC20A1 SLC20A2 SLC22A15 SLC22A2 SLC24A1 SLC25A23 SLC29A1 SLC2A12 SLC2A9 SLC30A1 SLC35D1 SLC35E2B SLC35F3 SLC38A10 SLC39A10 SLC39A4 SLC43A2 SLC44A2 SLC44A4 SLC45A4 SLC49A3 SLC4A8 SLC51B SLC5A10 SLC6A15 SLC6A16 SLC6A18 SLC6A19 SLC6A2 SLC6A7 SLC7A1 SLC9D1 SLCO3A1 SLIT3 SLMAP SMAD2 SMAD3 SMAD6 SMAP1 SMCHD1 SMCO1 SMCP SMDT1 SMG6 SMIM12 SMIM24 SMLR1 SMPDL3B SMUG1 SMURF1 SMYD3 SNAI2 SNAP23 SNAP47 SNCAIP SNRNP200 SNTB1 SNTG1 SNTG2 SNUPN SNX13 SNX18 SNX20 SNX29 SNX8 SOCS6 SOD1 SORBS2 SORBS3 SORCS2 SP1 SP6 SPATA18 SPATA33 SPATA9 SPEG SPIDR SPINDOC SPINT2 SPMIP8 SPOCK1 SPON1 SPRR1A SPRR1B SPRR2A SPRR2B SPRR2D SPRR2E SPRR2F SPRR2G SPRR3 SPRR4 SPSB1 SPTB SPTBN2 SPTBN5 SQSTM1 SRP68 SRP72 SRP9 SRRM1 SS18 SSBP3 SSC4D SSU72 ST3GAL1 ST3GAL3 ST6GAL2 ST6GALNAC6 ST8SIA2 STAC2 STAT3 STIM1 STK10 STK11 STK24 STK31 STK39 STOML2 STPG1 STX4 SUGCT SUGP2 SULF2 SULT2B1 SUMO3 SUN1 SUSD4 SYNGAP1 SYT14 SYT9 SYTL3 TAC3 TALDO1 TAMALIN TARM1 TBATA TBC1D10A TBC1D4 TBCA TBCD TBKBP1 TBL2 TBX1 TBX15 TBX3 TBXT TCERG1L TCF12 TCF20 TCF7L2 TCP11 TDP2 TEAD1 TEAD4 TENM2 TENT4A TESPA1 TFAP2A TFAP2B TFDP1 TFR2 TG THEM6 THOP1 THRA THUMPD2 TIGIT TINAG TJAP1 TJP3 TLE2 TM2D3 TMCC2 TMEM100 TMEM132E TMEM156 TMEM167B TMEM184A TMEM184C TMEM201 TMEM209 TMEM223 TMEM268 TMEM52B TMEM53 TMEM9 TMIE TMPRSS13 TMT1A TMTC2 TNC TNFRSF13B TNFSF9 TNIP2 TNK2 TNNC2 TNNT1 TNR TOM1L1 TOP1MT TOX TP53 TP53I11 TP73 TPCN2 TPH1 TPST1 TRABD2A TRABD2B TRAF3 TRAK1 TRAPPC12 TRAPPC9 TRARG1 TREML2 TRIM24 TRIM27 TRIM29 TRIM33 TRIM44 TRIM9 TRIOBP TRIP12 TRIP6 TRIT1 TRNAU1AP TRPM8 TRPV4 TSC22D4 TSEN2 TSPAN14 TSPAN18 TSPAN2 TSPAN3 TSPAN31 TSPAN9 TTBK2 TTC12 TTC28 TTC34 TTC39C TTLL6 TTYH2 TTYH3 TUBGCP3 TULP1 TWNK TXLNA TXNRD1 UACA UBE2I UBE2J2 UBE2Q2 UBE2U UBE3A UBE3C UBE3D UBL3 UBR4 UCK1 ULK1 UNC45B UNC5A UNC5D UNKL UPF1 UPF2 USH1C USH2A USP29 USP31 USP4 USP42 USP43 UXS1 VANGL2 VAPA VAV2 VAX1 VAX2 VCPKMT VDAC3 VENTX VHL VIPR2 VIT VPS13D VPS4B VPS53 VSTM4 VSX2 VWA3B VWA5A WASF3 WBP1L WDFY3 WDFY4 WDR18 WDR20 WDR26 WEE1 WFIKKN1 WIPF2 WNK4 WNT3 WRAP73 WT1 WWC2 WWP2 XKR4 XKR6 XPNPEP1 XPO4 XPO6 XYLT1 YARS2 YBX3 YIF1A YWHAQ ZBED4 ZBED8 ZBTB20 ZBTB34 ZBTB7A ZC3H14 ZCCHC14 ZCCHC24 ZDHHC18 ZDHHC5 ZEB2 ZFAND4 ZFHX3 ZFP36L1 ZFPM1 ZFYVE28 ZKSCAN1 ZMIZ1 ZMIZ2 ZMYM2 ZMYM5 ZMYND8 ZNF175 ZNF300 ZNF304 ZNF311 ZNF316 ZNF318 ZNF331 ZNF33A ZNF365 ZNF385C ZNF391 ZNF408 ZNF423 ZNF445 ZNF469 ZNF502 ZNF521 ZNF536 ZNF579 ZNF618 ZNF629 ZNF648 ZNF69 ZNF696 ZNF707 ZNF710 ZNF717 ZNF736 ZNF77 ZNF770 ZNF786 ZNF827 ZNF835 ZNF837 ZNF839 ZNHIT1 ZSCAN10 ZSWIM5

Column: 41467_2025_58128_MOESM5_ESM.xlsx-Supplementary_Data_3-Unnamed_2
Genes (41): ABCA7 APOB CACNG4 CADM2 CFD CHCHD6 COL21A1 CSMD1 DCLK3 DRC11 EBF2 EPB41L1 FBL FLRT2 FZD10 GALNT2 GAS7 GDNF GPR39 HOXB2 ISL1 KDM4A LIFR LTBP3 MX2 NCAM2 PIWIL2 PLCE1 PSMA8 QTMAN RWDD2A RYR1 SMPDL3B SPMIP8 TBX15 TCERG1L TMEM223 TP53 WDFY4 ZNF175 ZNF300

Column: 41467_2025_58128_MOESM5_ESM.xlsx-Supplementary_Data_3-Illumina_450k_manifest_information
Genes (22): ABCA7 APOB CACNG4 CFD CHCHD6 CSMD1 DCLK3 DRC11 EBF2 FLRT2 GALNT2 GPR39 ISL1 KDM4A MX2 NCAM2 TBX15 TCERG1L TMEM223 WDFY4 ZNF175 ZNF300

Column: 41467_2025_58128_MOESM5_ESM.xlsx-Supplementary_Data_3-Unnamed_32
Genes (5): EZH2 FOXM1 GATA3 SETDB1 ZNF263

Column: 41467_2025_58128_MOESM5_ESM.xlsx-Supplementary_Data_3-Unnamed_36
Genes (30): ABCA7 APOB CACNG4 CADM2 CFD CHCHD6 COL21A1 CSMD1 DCLK3 DRC11 EBF2 FLRT2 GALNT2 GAS7 GPR39 LTBP3 MX2 NCAM2 PSMA8 QTMAN RYR1 SMPDL3B SPMIP8 TBX15 TCERG1L TMEM223 TP53 WDFY4 ZNF175 ZNF300

Column: 41467_2025_58128_MOESM6_ESM.xlsx-Supplementary_Data_4-Annotation
Genes (387): ABHD17A ABL1 ABLIM3 ACAD9 ADAM32 ADAM9 ADAMTS14 ADCY9 AFF3 AFG2A AGFG2 AKAP19 AKT1 ALG1 ANK1 ANK3 ANKRD11 ARFGAP1 ARHGAP18 ARHGAP45 ARHGAP5 ARHGEF10L ARHGEF4 ARHGEF7 ARID1B ARL4A ARMC7 ASGR2 ATP13A1 ATP6V0A4 AURKC B3GLCT BAIAP2 BLK BMS1 BNC2 C16orf95 C16orf96 C1QTNF1 C2orf92 CACNA1D CAPN15 CASP7 CASZ1 CATSPERE CBFA2T3 CBFB CCDC33 CCDC6 CCHCR1 CD109 CD2 CD22 CDH13 CDH15 CDK10 CDK11B CFAP161 CFAP298 CFAP74 CFAP92 CHIT1 CHST15 CHST3 CLMP CMTM8 CNNM2 CNTFR COL18A1 COLEC11 COTL1 COX6C CPO CPT1C CRCT1 CREBBP CSMD1 CST2 CTSC CTSG CXADR CYP19A1 CYP1A2 DAGLB DAPK3 DCHS1 DCN DDR1 DLGAP2 DNAH17 DNAH5 DNAJB11 DNM2 DOCK4 DPEP3 DPY19L1 DUXA DYNC2I1 EDNRA EEIG2 EHD4 EIF2B5 ELAVL1 ELFN1 EPB41L2 EPHA1 EPHA3 EPHB4 ERN1 ESS2 ETV3 EXOC2 EXT2 FADD FAHD1 FAM177B FAM76B FAT3 FBRSL1 FBXO2 FCAR FCGR2A FFAR3 FGR FLVCR2 FNTB FOXK1 FOXL1 FRMD6 FSTL5 FUT8 FZD10 GALNS GALNT11 GINS2 GLIPR2 GMIP GNA13 GNG7 GRAMD2A GRAMD2B GRIK4 H2BC5 HAGH HECW1 HENMT1 HIP1 HIPK2 HLA-A HLA-B HLA-C HLA-DMB HLA-DQA1 HLA-DRA HLA-F HOXA1 HPCAL1 HTRA1 HUNK IER3 IGFBP7 IGSF9B IQCK ITCH ITGA9 JAKMIP3 JPT2 KAT7 KBTBD11 KCNH7 KCNIP1 KCNT2 KLF10 KNG1 KRT5 LAMP3 LARP4B LDLRAD3 LIME1 LMF1 LMO7 LPIN1 LRRC55 LTBP3 LY6H LZTS1 MAD1L1 MAGI1 MAP3K8 MATK MCF2L2 MED9 MEOX1 METRNL MGAT4A MGLL MIB2 MIER2 MINDY4 MKI67 MLLT1 MRLN MSH2 MTNR1B MYH14 MYO5C MYO9A NAV2 NCALD NFAT5 NFIC NHLH1 NKAIN2 NKD2 NMT2 NPEPPS NQO2 NRF1 NUP210 OPRL1 OR2C1 OR7D2 OSBP2 OSBPL10 OSR1 PACRG PALM PARD3 PARD3B PAX5 PCGF3 PDE1C PDE6B PEX5 PEX6 PFKP PHETA2 PIM3 PIP5K1C PKP3 PLXNA1 PPFIA1 PPP1R14C PPP2R2D PPP2R5C PRDM10 PRDM6 PRKAG2 PRKCZ PROSER2 PRR16 PRR5-ARHGAP8 PRSS23 PTDSS2 PTPRK PTPRN2 PTPRS PWWP3A QTGAL RAB11FIP3 RAB11FIP4 RAB7A RAP1GAP2 RASA3 RASAL1 RDH16 RECK RGS6 RNF126 RNF139 RNF220 RNF44 RNFT2 ROCK2 RPL11 RPP38 RPS18 RPTOR RSPH6A RTEL1 RTL6 RTN4 RYR1 RYR3 S100A12 S100A8 S100A9 SAMSN1 SCN1A SDK1 SENP8 SH3BP4 SHANK2 SHMT1 SHROOM3 SKAP2 SLC12A7 SLC17A5 SLC2A4RG SLC35E2B SLC37A3 SLC4A2 SLC6A11 SLC9A8 SLCO2A1 SMAD6 SMYD3 SNTB1 SNX10 SORBS2 SORCS2 SOWAHB SPMIP3 SPSB4 SRGAP3 SSR2 STAMBPL1 STC1 STEAP1B STK32C STMN3 STN1 STOX2 SVIL SYMPK SYNGR2 TAC4 TAF5 TATDN1 TBC1D1 TBC1D14 TBX18 TBX5 TCAF1 TIAM2 TIMM44 TJP1 TMEM161A TMEM178B TMIGD2 TNK2 TNRC18 TOP6BL TP53I11 TPCN2 TRERF1 TRIM40 TSNARE1 TSPAN15 TTBK2 TTC28 TTLL11 TTLL5 TTYH2 TWIST2 TYW2 UACA ULBP3 UNC5B UNC5CL VTI1A WAPL WDSUB1 WIPI2 WWOX WWP2 ZDHHC14 ZFP36L1 ZNF101 ZNF107 ZNF138 ZNF200 ZNF260 ZNF264 ZNF382 ZNF408 ZNF461 ZNF469 ZNF492 ZNF529 ZNF567 ZNF793 ZNF831 ZNF92 ZNRF3 ZSCAN23 ZXDC

Column: 41467_2025_58128_MOESM6_ESM.xlsx-Supplementary_Data_4-Unnamed_31
Genes (389): ABHD17A ABL1 ABLIM3 ACAD9 ADAM32 ADAM9 ADAMTS14 ADCY9 AFF3 AFG2A AGFG2 AKAP19 AKT1 ALG1 ANK1 ANK3 ANKRD11 ARFGAP1 ARHGAP18 ARHGAP45 ARHGAP5 ARHGEF10L ARHGEF4 ARHGEF7 ARID1B ARL4A ARMC7 ASB3 ASGR2 ATP13A1 ATP6V0A4 AURKC B3GLCT BAIAP2 BLK BMS1 BNC2 C16orf95 C16orf96 C1QTNF1 C2orf92 CACNA1D CAPN15 CASP7 CASZ1 CATSPERE CBFA2T3 CBFB CCDC33 CCDC6 CCHCR1 CD109 CD2 CD22 CDH13 CDH15 CDK10 CDK11B CFAP161 CFAP298 CFAP74 CFAP92 CHIT1 CHST15 CHST3 CLMP CMTM8 CNNM2 CNTFR COL18A1 COLEC11 COTL1 COX6C CPO CPT1C CRCT1 CREBBP CSMD1 CST2 CTSC CTSG CXADR CYP19A1 CYP1A2 CYP2D7 DAGLB DAPK3 DCHS1 DCN DDR1 DLGAP2 DNAH17 DNAH5 DNAJB11 DNM2 DOCK4 DPEP3 DPY19L1 DUXA DYNC2I1 EDNRA EEIG2 EHD4 EIF2B5 ELAVL1 ELFN1 EPB41L2 EPHA1 EPHA3 EPHB4 ERN1 ESS2 ETV3 EXOC2 EXT2 FADD FAHD1 FAM177B FAM76B FAT3 FBRSL1 FBXO2 FCAR FCGR2A FFAR3 FGR FLVCR2 FNTB FOXK1 FOXL1 FRMD6 FSTL5 FUT8 FZD10 GALNS GALNT11 GINS2 GLIPR2 GMIP GNA13 GNG7 GRAMD2A GRAMD2B GRIK4 H2BC5 HAGH HECW1 HENMT1 HIP1 HIPK2 HLA-A HLA-B HLA-C HLA-DMB HLA-DQA1 HLA-DRA HLA-F HOXA1 HPCAL1 HTRA1 HUNK IER3 IGFBP7 IGSF9B IQCK ITCH ITGA9 JAKMIP3 JPT2 KAT7 KBTBD11 KCNH7 KCNIP1 KCNT2 KLF10 KNG1 KRT5 LAMP3 LARP4B LDLRAD3 LIME1 LMF1 LMO7 LPIN1 LRRC55 LTBP3 LY6H LZTS1 MAD1L1 MAGI1 MAP3K8 MATK MCF2L2 MED9 MEOX1 METRNL MGAT4A MGLL MIB2 MIER2 MINDY4 MKI67 MLLT1 MRLN MSH2 MTNR1B MYH14 MYO5C MYO9A NAV2 NCALD NFAT5 NFIC NHLH1 NKAIN2 NKD2 NMT2 NPEPPS NQO2 NRF1 NUP210 OPRL1 OR2C1 OR7D2 OSBP2 OSBPL10 OSR1 PACRG PALM PARD3 PARD3B PAX5 PCGF3 PDE1C PDE6B PEX5 PEX6 PFKP PHETA2 PIM3 PIP5K1C PKP3 PLXNA1 PPFIA1 PPP1R14C PPP2R2D PPP2R5C PRDM10 PRDM6 PRKAG2 PRKCZ PROSER2 PRR16 PRR5-ARHGAP8 PRSS23 PTDSS2 PTPRK PTPRN2 PTPRS QTGAL RAB11FIP3 RAB11FIP4 RAB7A RAP1GAP2 RASA3 RASAL1 RDH16 RECK RGS6 RNF126 RNF139 RNF220 RNF44 RNFT2 ROCK2 RPL11 RPP38 RPS18 RPTOR RSPH6A RTEL1 RTL6 RTN4 RYR1 RYR3 S100A12 S100A8 S100A9 SAMSN1 SCN1A SDK1 SENP8 SH3BP4 SHANK2 SHMT1 SHROOM3 SKAP2 SLC12A7 SLC17A5 SLC2A4RG SLC35E2B SLC37A3 SLC4A2 SLC6A11 SLC9A8 SLCO2A1 SMAD6 SMYD3 SNTB1 SNX10 SORBS2 SORCS2 SOWAHB SPMIP3 SPSB4 SRGAP3 SSR2 STAMBPL1 STC1 STEAP1B STK32C STMN3 STN1 STOX2 SVIL SYMPK SYNGR2 TAC4 TAF5 TATDN1 TBC1D1 TBC1D14 TBX18 TBX5 TCAF1 TIAM2 TIMM44 TJP1 TMEM161A TMEM178B TMIGD2 TNK2 TNRC18 TOP6BL TP53I11 TPCN2 TRERF1 TRIM40 TSNARE1 TSPAN15 TTBK2 TTC28 TTLL11 TTLL5 TTYH2 TWIST2 TYW2 UACA ULBP3 UNC5B UNC5CL VTI1A WAPL WDSUB1 WIPI2 WWOX WWP2 ZDHHC14 ZFP36L1 ZNF101 ZNF107 ZNF117 ZNF138 ZNF200 ZNF260 ZNF264 ZNF382 ZNF408 ZNF461 ZNF469 ZNF492 ZNF529 ZNF567 ZNF793 ZNF831 ZNF92 ZNRF3 ZSCAN23 ZXDC

Column: 41467_2025_58128_MOESM6_ESM.xlsx-Supplementary_Data_4-Unnamed_60
Genes (196): AASDH ABLIM3 ACAD9 ADCY9 AHDC1 ALX4 AMZ1 ANKH ANKRD11 APBA3 AQP8 ARHGAP10 ARHGEF10 ARMC6 ARMS2 AS3MT ASB1 ATAD3B ATP6V1B2 BAHCC1 C6orf47 CAPN15 CCDC171 CCDC6 CDH23 COL23A1 COL4A2 COX20 CPSF4L CRADD CST8 CTRL CYP2D7 DACT2 DIP2C DNAH17 DRD4 DUSP12 DYNC2I1 DYTN EIF3A EIPR1 EPHA1 EPHB3 ESS2 ESYT2 FADS6 FAM171A1 FAM241B FAM43A FAM47E FASN FIGN FMN1 FOXF1 FOXK1 FSD1 FUT1 FZD10 GLIS1 GMDS GNA15 GOLGA3 GPC1 GPI GRIN3B GRM4 HDAC4 HECW1 HOXA7 HSPH1 INPP5A IRF2 ITPR3 JAGN1 KCNH6 KCNT2 KIF26A KIF26B KPNB1 KRT74 LIME1 LRRC71 LSM10 LYG2 MACROH2A2 MAN2C1 MAP3K6 MCF2L2 MIA3 MINDY4 MRPS18B MTMR9 MTNR1B MYO5C NAPSA NCAPD3 NDUFS7 NIP7 NKAIN2 NPHP4 NQO2 NUP210 OLIG1 OSBPL10 OSMR PBX1 PCNT PCNX3 PCYT1A PEBP4 PEX11G PIEZO1 PIGZ PLCG2 PLK3 PLXNA1 POM121C PROSER2 PROX2 PRR16 PSME4 PTGER2 PTH2R PTPRE QTGAL RAB7A RAI1 RANBP17 RBP5 RECK RGS6 RNASE11 RNF44 RPS6KB2 RTL6 S100A11 S100A9 SH3PXD2A SKIC2 SLC17A5 SLC25A4 SLC7A1 SLC9D1 SNCG SPSB4 SRL STMN3 STX18 SVIL TADA2B TAF8 TALDO1 TBC1D10A TBC1D16 TDRP TESK1 TFR2 THSD4 TIMELESS TMEM45B TNRC18 TOMM7 TRIM26 TRIM27 TRIM44 TRIM65 TRIM71 TTLL11 TTPA TUBB TYW2 UACA UBIAD1 ULBP2 UQCR11 USO1 USP36 USP42 UVSSA VARS1 VPS4B VSIG8 VWA3B ZBTB12 ZC3H3 ZCCHC14 ZCCHC24 ZFPM1 ZNF257 ZNF311 ZNF488 ZNF524 ZNF627 ZNRF3 ZZEF1

Column: 41467_2025_58128_MOESM6_ESM.xlsx-Supplementary_Data_4-Unnamed_107
Genes (14): CTCF E2F4 E2F6 EZH2 GATA1 HMGN3 IKZF1 MYC RUNX3 RXRA SPI1 TCF7L2 TEAD4 USF2

Column: 41467_2025_58128_MOESM6_ESM.xlsx-Supplementary_Data_4-Unnamed_111
Genes (264): AASDH ABCF1 ABL1 ABLIM3 ACAD9 ADCY9 ADORA1 AGAP3 AHDC1 ALX4 AMZ1 ANKRD11 ANKRD46 APBA3 AQP8 ARHGAP10 ARHGAP26 ARHGEF10 ARHGEF10L ARHGEF2 ARID1B ARMC6 ARMS2 ATAD3B ATF6B ATP6V1B2 BAHCC1 BSG C21orf91 CACNA1D CACTIN CCDC171 CCDC6 CCDC70 CD83 CDH23 CLCN7 CMTM3 CNOT4 COL23A1 COL4A2 COX20 COX7A2L CPSF4L CRADD CREB5 CSRNP3 DACT2 DDR1 DEPDC5 DIP2C DNAH17 DNAJA3 DRC11L DRD4 DUSP12 DYNC2I1 DYTN EIF3A EIPR1 ELOB EPHA3 EPHB2 EPHB3 ESS2 ESYT2 EXOG FADS6 FAM171A1 FAM241B FAM43A FASN FBXO21 FIGN FMN1 FOXF1 FOXK1 FOXP4 FSD1 FSTL5 FUT1 GABBR1 GCNT2 GLIS1 GMDS GNA15 GNAS GOLGA3 GPC1 GPI GRM4 GSE1 HDAC4 HECW1 HIPK2 HLA-DOA HOPX HOXA7 HRH1 HSPH1 HTR3D IGSF3 INPP1 INPP5A IRF2 ITIH4 ITPR3 JAGN1 KCNH6 KCNT2 KIAA1549 KIF26A KIF26B KPNB1 KRT74 LHFPL4 LHPP LRRC71 LSM10 MAD1L1 MAP1LC3A MAP2K5 MAP3K6 MCF2L2 MCTP2 MDC1 METTL5 MIA3 MIEF2 MKNK2 MOG MPP3 MTMR2 MTNR1B MYO5C NAF1 NCAPD3 NKAIN2 NPAS3 NPHP4 NRF1 NRP1 NUP210 OSBPL10 OSMR PAK4 PBX1 PCNT PCNX3 PDE1C PEBP4 PEX11G PICALM PIEZO1 PIGG PIGZ PLBD2 PLCG2 PLK3 PLXNA1 POLB PPP2R5C PRKAG2 PRMT3 PROX2 PRR16 PTGER2 PTH2R PTPN18 PTPRE PTPRK QTGAL RAB7A RANBP17 RBM19 RECK RFXANK RGS6 RGS9 RNF44 RPS6KB2 RPTOR RTL6 S100A9 SC5D SH3PXD2A SKIC2 SKIL SLC17A5 SLC25A24 SLC25A4 SLC7A1 SLC9D1 SMAD6 SPATA2 SPON2 SPSB4 SRL SRSF5 STK32C STMN3 STPG4 STX18 SUN1 SVIL TADA2B TAF8 TALDO1 TBC1D10A TBC1D16 TCF7L2 TDRP TFDP1 TFR2 TGM5 THSD4 TJP1 TLNRD1 TMC5 TMEM106B TMEM45B TNIP3 TNK2 TNRC18 TOMM7 TPCN2 TRIM26 TRIM27 TRIM44 TRIM65 TRIM71 TTLL11 TTPA TUBB TYW2 UACA UBE2J2 UBIAD1 ULBP2 UNKL USP36 USP42 UVSSA VARS1 VEGFA VPS13B VPS4B VWA3B WDR62 WDSUB1 WWOX WWTR1 ZC3H3 ZCCHC14 ZDHHC4 ZFPM1 ZNF257 ZNF311 ZNF488 ZNF583 ZNF627 ZNF875 ZNRF3 ZZEF1

Column: 41467_2025_58128_MOESM7_ESM.xlsx-Supplementary_Data_5-Nearest_Gene_to_SNP
Genes (194): ABL1 ADAM32 ADAM9 ADAMTS14 ADCY9 AFG2A ALG1 ANK3 ARHGAP45 ARHGAP5 ARHGEF10L ARHGEF4 ARID1B ARL4A ASGR2 ATP6V0A4 AURKC B3GLCT BMS1 BNC2 C16orf95 C16orf96 CAPN15 CASP7 CASZ1 CBFA2T3 CCDC6 CCHCR1 CD2 CD22 CDH13 CDK10 CFAP161 CHST15 CHST3 CMTM8 CNNM2 CNTFR COL18A1 COLEC11 COX6C CSMD1 CTSG CXADR CYP19A1 DAPK3 DDR1 DNAH5 DNAJB11 DPEP3 DPY19L1 DUXA EDNRA EHD4 EIF2B5 EPHA3 ERN1 ESS2 FADD FAHD1 FAM76B FGR FLVCR2 FNTB FSTL5 FUT8 FZD10 GALNS GLIPR2 GNA13 GRAMD2B H2BC5 HAGH HIP1 HLA-A HLA-DRA HLA-F HUNK IER3 IGFBP7 IQCK ITGA9 JAKMIP3 JPT2 KAT7 KBTBD11 KCNT2 KLF10 KNG1 LAMP3 LARP4B LIME1 LMF1 LMO7 LY6H LZTS1 MAGI1 MAP3K8 MGLL MKI67 MRLN MSH2 MYH14 NAV2 NCALD NFAT5 NFIC NKAIN2 NMT2 NRF1 OSBP2 OSBPL10 PARD3B PAX5 PDE6B PEX5 PIM3 PIP5K1C PKP3 PPFIA1 PPP1R14C PPP2R5C PROSER2 PRR16 PRSS23 PTDSS2 PTPRK PTPRN2 RAB11FIP3 RDH16 RECK RGS6 RNF44 ROCK2 RPP38 RPS18 RPTOR RSPH6A RTEL1 RTL6 RTN4 S100A12 S100A8 S100A9 SCN1A SHROOM3 SLC2A4RG SLC35E2B SLC37A3 SLC6A11 SLC9A8 SMAD6 SORCS2 SPMIP3 SSR2 STEAP1B STK32C STMN3 STN1 SYMPK TAC4 TAF5 TBC1D1 TBX5 TCAF1 TIAM2 TIMM44 TMEM161A TNK2 TOP6BL TSNARE1 TTC28 TTLL5 TTYH2 UACA UNC5CL WAPL WWOX WWP2 ZNF107 ZNF138 ZNF200 ZNF260 ZNF264 ZNF382 ZNF461 ZNF469 ZNF492 ZNF529 ZNF567 ZNF793 ZNF92 ZNRF3 ZSCAN23

Column: 41467_2025_58128_MOESM7_ESM.xlsx-Supplementary_Data_5-Nearest_Gene_to_CpG
Genes (174): AASDH ABL1 ACAP1 ACTG1 ACYP2 ADCY9 AFG2A AGPAT1 AHDC1 AKT3 ANKH ANKRD11 ANKRD46 ANO1 ARHGAP10 ARHGEF10 ARHGEF10L ARID1B ARMC6 ATP6V1B2 BORCS7 C21orf91 CACTIN CAPN15 CCDC171 CCDC6 CD83 CLCN7 CNOT4 COL4A4 COX7A2L CPT1B CRADD CREB5 CSMD1 CSRNP3 DDHD2 DEPDC5 DIP2C DNAJA3 DRD4 EEF2KMT EIPR1 EPHA3 ESS2 ESYT2 EXOG FAM114A1 FAM171A1 FAM180A FAM219A FAM43A FDXR FOXP4 FSD1 FSTL5 FZD10 G3BP2 GCNT2 GLIS1 GPC1 GPI H2BC9 HDAC4 HDGFL2 HIP1 HIPK2 HLA-F HOPX HRH1 HSPH1 IER3 IFNAR2 IGSF3 INPP5A ITPR3 KCNH6 KCNMA1 KCNT2 KCTD12 KIAA1549 LHPP LSM10 MAD1L1 MAGI1 MAP2K5 MAP3K6 MCF2L2 MCTP2 METTL5 MIP MNX1 MPP3 MTMR2 MUC1 MYADM NDUFS7 NIP7 NKAIN2 NPAS3 NRF1 OSBPL10 OSMR PARD3B PCNT PEX11G PICALM PIEZO1 PIGZ PLCG2 PLXNA1 PPP2R5C PRMT3 PROX2 PRR16 PTPN18 PTPRE PTPRK RANBP17 RASGEF1A RBM19 RBP5 RECK RGS6 RNF44 RPS6KB2 RTL6 S100A9 SH3PXD2A SLC66A3 SLC7A1 SPATA2 SPON2 STK32C STMN3 STX18 SYMPK TALDO1 TBC1D10A TCF7L2 TEDC2 TESK1 THEM6 TLNRD1 TMC5 TMEM106B TMOD2 TNK2 TOMM7 TPD52 TRA2B TRIM40 TRIM71 TTC7A TTPA UACA UBE2J2 UNC5B UNKL VPS13B WWOX WWTR1 ZC3H12D ZC3H3 ZCCHC14 ZCCHC24 ZNF257 ZNF438 ZNF583 ZNF608 ZNF652 ZNF875 ZNRF3 ZSCAN23

Column: 41467_2025_58128_MOESM9_ESM.xlsx-Supplementary_Data_7-Unnamed_1; 41467_2025_58128_MOESM9_ESM.xlsx-Supplementary_Data_7-Unnamed_2
Genes (7): ATP5MG DSG1 LPCAT3 RAMACL SACK1A SLC52A2 SYNDIG1L

Column: 41467_2025_58128_MOESM9_ESM.xlsx-Supplementary_Data_7-Unnamed_9
Genes (8): COMMD5 DSC3 LILRB3 LIN52 RPL8 TMPRSS4 ZHX2 ZNF34

Column: 41467_2025_58128_MOESM9_ESM.xlsx-Supplementary_Data_7-Unnamed_10
Genes (9): COMMD5 DSC3 LILRB3 LIN52 RPL8 TMPRSS4 ZHX2 ZNF117 ZNF34
